Paper: PMC8277941
Gene lists read by software from the paper's tables and supplementary files (Rummagene). Names were converted to human gene symbols, whatever the organism studied; row order is not kept.

Column: Data_Sheet_1.xlsx-Sheet1-Supplementary_Data_1_A_gene_list_of_stromal_and_immune_signatures
Caption: al., 2013, and the gene list of immune and stromal signatures was shown in **Supplementary Data 1**  Click here for additional data file
Genes (141): CDH5 SPON2 MMP3 FCGR2B COL10A1 ITM2A LMOD1 ATP8B4 SGCD C3AR1 IL18R1 RARRES2 ABCA6 VCAM1 CH25H AIF1 OLFML2B COL8A2 ADGRA2 CD33 VSIG4 COX7A1 RGS4 AOC3 EDNRA COL14A1 ITIH3 PLXDC1 EMCN CXCL9 CD248 FAP CD14 TRAT1 ENPP2 ACTG2 COL15A1 CD200 ZEB2 PLXNC1 DDR2 GIMAP5 CLEC7A EGFL6 PAPPA MFAP5 ARHGAP28 SP140 SAMSN1 ITIH5 FMO1 PRKG1 PLPPR4 RASGRP3 NOX4 CCN4 RSAD2 BGN COL1A2 CCR1 FPR1 SULF1 ZNF423 LY86 SIGLEC1 COL3A1 ASPN FBLN2 TNFSF4 CXCL14 TLR2 C1QA SH2D1A PDE2A TFEC PTGER3 RUNX1T1 HDC NME8 C1QB ISLR COMP CD163 CD86 LDB2 TCF21 ERG ENPEP TNN IL1B HEPH KDR ADAM12 FASLG LRRC15 EDIL3 ZFPM2 COL6A3 ITGAM PTGIS PIK3R5 CD93 DCN THBS2 SPON1 IGF1 CSF1R SFRP4 KCNJ8 HGF SERPING1 MAF DIO2 MS4A4A TLR7 ADAMTS5 SCUBE2 CILP CXCL12 OLFML1 MSR1 FCGR2A GREM1 MS4A6A COL5A3 ITGBL1 MXRA5 FRZB F13A1 IGSF6 PDGFRB APBB1IP LRRC32 LUM WNT2 TENM4 ECM2 FOXF1 RAMP3 PCDH12 BTK

Column: Data_Sheet_1.xlsx-Sheet1-Unnamed_2
Caption: al., 2013, and the gene list of immune and stromal signatures was shown in **Supplementary Data 1**  Click here for additional data file
Genes (141): LILRB1 DOCK2 IL7R TYROBP SH2B3 IFI30 ITGA4 GBP1 S100A8 MNDA CORO1A LY96 GMFG TNFRSF1B CD302 TPST2 PVRIG ARHGEF6 BIN2 S100A9 GNLY VAV1 HLA-F HLA-DRA CLEC2B IL2RG VNN2 TGFB1 CD74 CD52 TRAF3IP3 GIMAP6 FGR CD48 ARHGAP15 EMP3 CSTA WIPF1 FGL2 IL18RAP GLRX AOAH LAIR1 MSN NCF4 LAPTM5 PTGER4 PTPRE ZAP70 HLA-DMA FYB1 GPR65 CCL5 CCR7 LPXN IL32 CTSS IKZF1 KLRB1 GZMK LTB ALOX5AP TCIRG1 SELL ITGB2 HLA-DPB1 GMIP LGALS9 CD3D TNFAIP3 PTPRCAP IRF8 CD27 ITGAL PTGER2 SRGN CLEC4A LYZ SLA TAP1 HLA-DPA1 CST7 PSTPIP1 MAFB CD247 CD37 ADAM8 EVI2B MYO1F SELPLG HLA-B CD53 NCF2 RABGAP1L P2RY14 BCL2A1 CD2 LSP1 HLA-E ADCY7 TPP1 MICAL1 KLRK1 NFKBIA PTPRC MFSD1 GZMH CD69 LCK IL10RA HCK PLEK FLI1 CYBB NCKAP1L GIMAP4 RGS1 IL2RB RHOH RAC2 ITK NKG7 IL4R HCLS1 FCER1G RHOG RNASE6 CD300A GZMB LILRB2 ARHGDIB LST1 GBP2 CASP1 LCP2 CCDC69 HLA-G SAMHD1 PRF1 RAB27A RASSF2
